Gene lists read by software from the paper's tables and supplementary files (Rummagene). Names were converted to human gene symbols, whatever the organism studied; row order is not kept.

Genes (5): C2, C5, C3, C6, C4A
Column: 40249_2021_900_MOESM1_ESM.docx-2-C1
Caption: Participants completed an online questionnaire (Additional file **1**)  Additional file 1. Questionnaire

Paper: PMC8496428
